Paper: PMC11185097
Source: Rummagene, which extracts columns of genes from supplementary tables. Genes are given as human symbols even where the study used another organism, and not in the table's order.

Column: fnins-18-1422442.nxml-Table_1-Disease
Genes (10): ATXN1 TBP ATXN7 PPP2R2B TWNK ATXN3 CACNA1A DAB1 NOP56 ATXN10

Column: fnins-18-1422442.nxml-Table_2-Disease
Genes (25): GRM1 EEF2 PLD3 KCNC3 STUB1 TGM6 NPTX1 ITPR1 TTBK2 CCDC88C AFG3L2 FGF14 ELOVL4 SAMD9L ELOVL5 CACNA1G PUM1 FAT2 TMEM240 SPTBN2 MME PNPT1 PRKCG PDYN TRPC3

Column: fnins-18-1422442.nxml-Table_2-Gene_and_protein
Genes (27): SAMD9L PDYN TGM6 PRKCG IFRD1 ITPR1 KCND3 NPTX1 MME PLD3 TRPC3 ELOVL4 STUB1 ELOVL5 TMEM240 AFG3L2 FGF14 KCNC3 CACNA1G SPTBN2 PNPT1 PUM1 EEF2 TTBK2 GRM1 FAT2 CCDC88C
